Paper: PMC4361059
Gene lists read by software from the paper's tables and supplementary files (Rummagene). Names were converted to human gene symbols, whatever the organism studied; row order is not kept.

Column: pone.0119946.s004.xls-Table_S2_-_Validation-Unnamed_2
Caption: each sample of our primary analysis (Figs. 1b and 2b and S1 Fig. and **S2 Table**)  Validation panel.Wt Allele: Wild type nucleotide. Mut Allele: Mutated nucleotide. Ref. Reads: Number of reads of the Wt Allele. Mut reads: Number of reads of the Wt Allele. TumorA, C, G or T: Number of reads of each nucleotide.(XLS)  Click here for additional data file
Genes (52): ACY3, ADCY1, ADCY2, ADGRB2, ADGRG4, AKT2, APEX2, ARFGEF1, ARHGAP12, ARHGAP19, BMP10, BRD4, CDKN3, DBF4B, DSCAM, DUSP15, EGLN1, ERBB4, F2, FAT4, GHR, GRM6, HK3, IL31, INSR, KAT6B, KRAS, LRP1B, LRP5, LRRC4C, MAML1, NBR1, NFATC2IP, NYAP2, PIK3CG, PLCZ1, PLXNB2, PRDM14, PTGER3, PTK6, RAMP1, RAPGEF3, RARA, RASGRP2, SMAD2, SMAD3, SMOC2, SNX13, TIAL1, TNFRSF8, TYRO3, ZNRF3

Column: pone.0119946.s007.xls-Supp_table_S5-Unnamed_11
Caption: that occurred in CpG in up to 75% of the cases (Fig. 4, and **S5 Table**)  Unique mutations (SNVs) found in this study with potential to provoke amino acid changes.Ref_base: Wild type nucleotide. Mut_base: Mutated nucleotide. Reads_A, C, G or T: Number of reads of each nucleotide. In CpG: the nucleotide is located in a CpG island. Gene ID: Gene name. Transcript ID: Transcript name. c.Annot: Mutation in the cDNA. pAnnot: Mutations in protein. Interpretation: Mutations effect.(XLS)  Click here for additional data file
Genes (809): A3GALT2, A4GALT, ABCA13, ABCA4, ABCB1, ABCB11, ABCB5, ABCB9, ABCC1, ABTB2, ACACB, ACAD10, ACAN, ACBD5, ACTL7B, ACY3, ADAM23, ADAM7, ADAM9, ADAMTS12, ADAMTS17, ADAMTS20, ADAMTS6, ADAMTSL1, ADARB2, ADCK5, ADCY1, ADCY2, ADGRA3, ADGRB2, ADGRE1, ADGRG4, ADGRV1, ADNP, ADORA2B, ADPGK, AGBL3, AKNAD1, AKR1D1, AKT2, ALB, ALDH16A1, ALDH1L2, ALMS1, ANAPC15, ANAPC4, ANK2, ANK3, ANKRD12, ANKRD50, ANO1, APBA1, APC, APC2, APEX2, APLP1, ARFGEF1, ARHGAP12, ARHGAP22, ARPP21, ASAP1, ASB18, ASPNAT, ASXL1, ATAD2B, ATE1, ATP10A, ATP13A1, ATP1A1, ATP1A2, ATP23, ATP2B3, ATP6V0A4, ATP6V1B1, ATP8A1, ATP8A2, ATP9A, ATRN, B3GNT3, B4GALNT2, B4GALT5, BAZ1B, BCAR3, BCHE, BCLAF1, BGN, BLTP2, BMP10, BRD4, BRD8, BRINP2, BSND, BTLA, C18orf63, C1QTNF12, C2orf42, C4orf17, C6orf118, C9orf72, CALCR, CAPS2, CARD10, CATSPERE, CATSPERG, CBLL2, CBX6, CCDC18, CCDC51, CCDC60, CCNC, CCP110, CCT6B, CD163, CD2AP, CD34, CD5, CDC42EP4, CDH10, CDH20, CDH26, CDKN3, CELA3A, CENPF, CEP152, CEP350, CEP85L, CERK, CFAP221, CHGB, CHMP2B, CHRDL2, CHST15, CIITA, CKAP2, CLCN7, CLDN11, CLDN23, CLDN3, CLEC14A, CNGA3, CNR1, COL12A1, COL1A2, COL2A1, COL5A1, COL5A2, COL6A1, COL6A3, COPS4, CORO2B, COX16, CPNE7, CPT2, CRB1, CREB5, CRHR2, CRIM1, CRISPLD2, CRLF1, CRMP1, CSHL1, CSMD1, CSMD3, CTNND2, CTSC, CUX1, CUX2, CYB5D2, DAGLB, DARS1, DBF4B, DBN1, DCAF12L1, DCHS1, DDX24, DEF8, DEFB126, DGCR8, DGKD, DGKG, DHCR7, DHTKD1, DHX38, DIP2A, DMD, DMRT1, DMRTA1, DNAAF2, DNAAF9, DNAH10, DNAH9, DNTT, DNTTIP2, DOC2A, DOCK9, DONSON, DOP1A, DPP8, DRD4, DSCAM, DSCAML1, DUOX2, DUSP15, DUSP16, DUSP26, DUT, DVL3, DYSF, EFR3B, EGLN1, ELAC1, EML5, ENTREP1, EPB41L4A, EPC1, EPS15L1, ERBB4, ERCC2, ERICH3, ESPNL, EVL, F2, FAM184A, FAP, FAT2, FAT4, FBN1, FBN3, FBXL22, FBXL7, FBXO32, FBXW7, FCRL2, FEZ2, FHOD1, FLG, FLNC, FNDC1, FOXM1, FOXP1, FREM2, FRMPD3, FSIP2, FYB1, GABBR2, GABRD, GABRG2, GAD2, GANC, GBA3, GEMIN7, GFAP, GH1, GHR, GLI2, GLIS2, GNAI3, GORAB, GPATCH11, GPATCH4, GPR101, GPR139, GPR85, GPRIN2, GRB7, GRIN2A, GRM2, GRM6, GSC, GUCY1A2, GUCY2F, HARBI1, HAS1, HCRTR2, HECW1, HELZ2, HID1, HIP1R, HIVEP3, HK3, HLA-DRB1, HMX1, HNRNPU, HOXC13, HOXD3, HOXD4, HPS5, HRNR, HS3ST6, HTR2C, IDO1, IGSF6, IKZF1, IL2RG, IL31, IL31RA, ING3, INO80, INPP5F, INSR, IRAK3, IRF2BPL, IRF4, IRX4, ISG20, ISLR2, ITGA4, ITGA6, ITIH5, ITPKB, JCAD, JMJD4, KANK2, KAT6B, KATNAL1, KBTBD8, KCNB2, KCNC1, KCNG2, KCNH5, KCNH7, KCNK13, KCNK3, KCNQ2, KCNQ3, KCNV2, KEL, KIAA1549, KIF1A, KIF20A, KIFAP3, KIR2DL4, KLC3, KLHL27, KLHL41, KLK13, KMT2B, KMT2C, KNDC1, KPNA5, KRABD3, KRAS, KRT12, KRT15, KRTAP19-2, KRTAP5-10, LAMB1, LARP4B, LDB3, LIPG, LIPT2, LMO7, LONRF3, LRP1, LRP1B, LRP2, LRP4, LRP5, LRRC10, LRRC30, LRRC4B, LRRC4C, LRRC74A, LRRK2, LRRTM4, LSM7, LYST, MAG, MAGEB10, MAGI2, MALRD1, MAML1, MAN2A1, MAP1S, MAP7D3, MAPKAP1, MARK2, MARS2, MAST1, MASTL, MBL2, MDN1, MECR, METTL14, MFRP, MICAL2, MIPOL1, MLLT10, MLXIPL, MMP16, MMRN1, MN1, MOSPD2, MPO, MRE11, MRFAP1, MRGPRE, MROH9, MSC, MSH4, MSX1, MTCL3, MTHFD1L, MTM1, MTNR1B, MTOR, MUC16, MUC17, MUC3A, MUL1, MXRA5, MYBPC1, MYH8, MYO1B, MYO7B, MYRF, MYRIP, NAALAD2, NAP1L1, NAT16, NBR1, NCAM1, NCF4, NCR1, NDRG4, NDST4, NEDD1, NEO1, NETO1, NFATC2IP, NFKBIL1, NFXL1, NIPAL2, NKAIN2, NKX2-5, NLRX1, NMBR, NOBOX, NOP56, NOVA2, NPY, NPY2R, NR4A2, NRAS, NRIP2, NRXN1, NT5E, NTF4, NTM, NTN3, NUDT2, NUDT3, NXPH2, NYAP2, NYX, ODAM, OLIG1, OPA1, OPHN1, OR10G8, OR13C5, OR14A2, OR1Q1, OR2D2, OR2F1, OR2F2, OR4A15, OR4C6, OR52A5, OR5AR1, OR5F1, OR6C4, OSER1, OTOGL, OVCH2, OXGR1, PAK5, PANX3, PAPPA, PAPPA2, PASD1, PAX2, PCDH12, PCDH15, PCDHA1, PCDHA12, PCDHA5, PCDHA7, PCDHA9, PCDHB2, PCDHGA1, PCDHGA11, PCDHGA5, PCDHGA6, PCDHGA8, PCGF1, PCMTD1, PCNT, PDE4A, PDE6H, PDF, PDGFRL, PDHA2, PEG3, PEX1, PEX13, PGD, PHF21B, PIAS4, PIEZO1, PIEZO2, PIK3CG, PKDCC, PKN1, PKNOX2, PLA2G4F, PLA2R1, PLCG2, PLCZ1, PLD1, PLEKHA6, PLEKHA8, PLEKHG4, PLEKHH2, PLS1, PLXNA2, PLXNB2, PNMA2, PODN, POM121L12, POU2F1, POU4F2, PPCS, PPP1R12B, PPP2R2A, PPP4R4, PPP6R1, PRAM1, PRDM14, PRG4, PRICKLE1, PRIM1, PRMT9, PRODH, PROSER1, PRPF40B, PRR12, PRR35, PRRC2B, PRRX1, PRSS56, PSG7, PSMD1, PSMD12, PTGER3, PTK6, PTPN14, PTPRF, PTPRS, PXDN, PZP, RAB33A, RAB3D, RALA, RAMP1, RAP2C, RAPGEF3, RARA, RASGRP2, RB1CC1, RBFOX3, RBL1, RBM6, RCL1, RCVRN, REN, RENBP, RFX1, RHOXF1, RIC3, RIMBP2, RIMS1, RIPOR3, RNF213, RNF222, RP1, RP1L1, RPGR, RPGRIP1L, RPS6KL1, RPTN, RTL1, RYR1, RYR3, SACK1H, SACM1L, SACS, SAP25, SAR1B, SCAF8, SCAP, SCGB3A1, SCN2A, SDK1, SELE, SEMA3E, SEMA3F, SEPTIN1, SERINC5, SGCE, SH2D3C, SH2D5, SHISA2, SIAH3, SIPA1, SIPA1L1, SLC12A5, SLC18B1, SLC22A10, SLC22A2, SLC22A23, SLC2A13, SLC36A2, SLC39A7, SLC45A4, SLC4A1, SLC4A11, SLC5A8, SLC68A1, SLC6A1, SLC6A15, SLC7A2, SLC7A3, SLC9A1, SLCO1B1, SLF1, SLU7, SMAD2, SMAD3, SMC2, SMG5, SMG8, SMOC2, SNAP91, SNPH, SNRNP70, SNTG2, SNX13, SORL1, SOX11, SPAG16, SPATA31F1, SPATA31H1, SPEG, SPIRE2, SPN, SPOCD1, SPPL2B, SPTA1, SRRM4, SSUH2, STAC, STON2, STRN3, STXBP5L, SV2B, SYDE2, SYNE1, SYT14, SYT16, TAAR5, TAF1L, TAGAP, TANC2, TAS2R8, TAT, TBC1D32, TBCK, TBL2, TBX10, TCERG1L, TCF7L2, TCP11L1, TDRD15, TDRD5, TENM3, TENT5B, TEX11, TFCP2, TFIP11, TG, THADA, THAP10, THRSP, TIA1, TIAL1, TIGD7, TLL1, TLL2, TMC1, TMEFF2, TMEM132A, TMEM132B, TMEM132C, TMEM132D, TMEM18, TMEM198, TMEM61, TMEM82, TMPPE, TMTC1, TMTC2, TNFRSF8, TNFSF11, TNKS2, TNN, TNRC18, TNRC6C, TOR3A, TP53, TPT1, TRAIP, TRANK1, TRDN, TRIM56, TRIM58, TRIM60, TRIOBP, TRMT1L, TRO, TSKU, TSPEAR, TTC28, TTF1, TTLL7, TTN, TXLNB, TXNDC9, TYRO3, UBA3, UBE3A, UBR3, UBTF, UBXN10, UCP3, UGGT1, UHRF2, UNC13A, UNC79, URB2, USH1G, USH2A, USO1, UTY, VNN1, VPS11, VPS13B, VPS16, VPS26B, VRTN, VWF, WAS, WDFY4, WDR6, WDR76, WDR81, WNT3, WNT5A, XRN1, ZC4H2, ZDBF2, ZFHX4, ZFP69B, ZMYM5, ZMYND8, ZNF14, ZNF185, ZNF202, ZNF223, ZNF230, ZNF236, ZNF260, ZNF274, ZNF287, ZNF385C, ZNF385D, ZNF398, ZNF418, ZNF461, ZNF479, ZNF521, ZNF536, ZNF558, ZNF568, ZNF570, ZNF581, ZNF667, ZNF746, ZNF768, ZNF791, ZNF804B, ZNF827, ZNF853, ZNFX1, ZNRF3, ZSCAN2, ZSCAN32, ZSWIM4, ZSWIM8

Column: pone.0119946.s007.xls-Hoja5-MROH9
Genes (913): A3GALT2, A4GALT, ABCA13, ABCA4, ABCB1, ABCB11, ABCB5, ABCB9, ABCC1, ABTB2, ACACB, ACAD10, ACAN, ACBD5, ACOXL, ACTC1, ACTL7B, ACY3, ADAM23, ADAM7, ADAM9, ADAMTS12, ADAMTS17, ADAMTS20, ADAMTS6, ADAMTSL1, ADARB2, ADCK5, ADCY1, ADCY2, ADGRA3, ADGRB2, ADGRE1, ADGRG4, ADGRV1, ADNP, ADORA2B, ADPGK, AGBL3, AKNAD1, AKR1D1, AKT2, ALB, ALDH16A1, ALDH1L2, ALMS1, ANAPC15, ANAPC4, ANK2, ANK3, ANKRD12, ANKRD50, ANO1, APBA1, APC, APC2, APEX2, APLP1, ARFGEF1, ARHGAP12, ARHGAP19, ARHGAP22, ARHGAP4, ARPP21, ASAP1, ASB18, ASPHD1, ASPNAT, ASXL1, ATAD2B, ATE1, ATP10A, ATP13A1, ATP1A1, ATP1A2, ATP23, ATP2B3, ATP6V0A4, ATP6V1B1, ATP8A1, ATP8A2, ATP9A, ATRN, B3GNT3, B4GALNT2, B4GALT5, BAZ1B, BCAR3, BCHE, BCLAF1, BDKRB1, BGN, BLTP2, BMP10, BRD4, BRD8, BRINP2, BSN, BSND, BTLA, C18orf63, C1QL1, C1QTNF12, C22orf31, C2CD2, C2orf42, C4A, C4orf17, C6orf118, C9orf72, CA4, CAB39, CAGE1, CALCR, CAPS2, CARD10, CATSPERE, CATSPERG, CBLL2, CBX6, CCDC18, CCDC51, CCDC60, CCNC, CCP110, CCT6B, CD163, CD2AP, CD34, CD5, CDC42EP4, CDH10, CDH15, CDH20, CDH26, CDHR5, CDKN3, CELA3A, CENPF, CEP152, CEP350, CEP85L, CERK, CFAP206, CFAP221, CFHR4, CHGB, CHMP2B, CHRDL2, CHST15, CIITA, CKAP2, CLCN7, CLDN11, CLDN23, CLDN3, CLEC14A, CMBL, CNGA3, CNR1, COL12A1, COL1A2, COL21A1, COL2A1, COL5A1, COL5A2, COL6A1, COL6A3, COPS4, CORO2B, COX16, CPNE7, CPT2, CRB1, CREB5, CRHR2, CRIM1, CRISPLD2, CRLF1, CRMP1, CSHL1, CSMD1, CSMD3, CTIF, CTNNA2, CTNND2, CTSC, CUX1, CUX2, CYB5D2, DAGLB, DARS1, DBF4B, DBN1, DCAF12L1, DCHS1, DDB2, DDI1, DDX24, DEF8, DEFB126, DGCR8, DGKD, DGKG, DHCR7, DHTKD1, DHX38, DHX9, DIP2A, DMD, DMRT1, DMRTA1, DNAAF2, DNAAF9, DNAH10, DNAH2, DNAH9, DNAJC11, DNHD1, DNTT, DNTTIP2, DOC2A, DOCK9, DONSON, DOP1A, DPP8, DPYS, DRD4, DSCAM, DSCAML1, DSG2, DSTYK, DUOX2, DUSP15, DUSP16, DUSP26, DUT, DVL3, DYSF, EBF3, EFR3B, EGLN1, ELAC1, EML5, ENTREP1, EPB41L4A, EPC1, EPG5, EPHA5, EPS15L1, ERBB4, ERCC2, ERICH3, ESPNL, EVL, F2, FAM124A, FAM184A, FAP, FAT2, FAT4, FBN1, FBN3, FBXL22, FBXL7, FBXO32, FBXW7, FCRL2, FERD3L, FEZ2, FHOD1, FLG, FLNC, FMNL3, FNDC1, FOXM1, FOXP1, FRAS1, FREM2, FRMPD3, FSIP2, FYB1, GABBR2, GABRA5, GABRD, GABRG2, GABRG3, GAD2, GANC, GBA3, GEMIN7, GEN1, GFAP, GH1, GHR, GK2, GK5, GLI2, GLIS2, GNAI3, GORAB, GPATCH11, GPATCH4, GPR101, GPR139, GPR85, GPRIN2, GRB7, GRIN2A, GRM2, GRM6, GSC, GSTP1, GUCY1A2, GUCY2F, HARBI1, HAS1, HCRTR2, HECW1, HELZ2, HID1, HIP1R, HIVEP3, HK3, HLA-DRB1, HMX1, HNRNPU, HOXC13, HOXD3, HOXD4, HPS5, HRNR, HS3ST6, HTR1B, HTR2C, IDO1, IFFO2, IGLON5, IGSF22, IGSF6, IKZF1, IL2RG, IL31, IL31RA, ING3, INO80, INPP5F, INSR, IRAK3, IRF2BPL, IRF4, IRX4, ISG20, ISLR2, ITGA4, ITGA6, ITIH5, ITIH6, ITPKB, ITPRID1, JAKMIP1, JCAD, JMJD4, KANK2, KAT6B, KATNAL1, KBTBD8, KCNB2, KCNC1, KCNG2, KCNH5, KCNH7, KCNK13, KCNK3, KCNQ2, KCNQ3, KCNV2, KEL, KIAA1549, KIF1A, KIF20A, KIFAP3, KIR2DL4, KLC3, KLHL27, KLHL41, KLK13, KMT2B, KMT2C, KNDC1, KPNA5, KRABD3, KRAS, KRT12, KRT15, KRTAP19-2, KRTAP26-1, KRTAP5-10, LAMB1, LARP4B, LCT, LDB3, LIPG, LIPT2, LMO7, LONRF3, LRP1, LRP1B, LRP2, LRP4, LRP5, LRRC10, LRRC30, LRRC4B, LRRC4C, LRRC74A, LRRK2, LRRTM4, LSM7, LYST, MAG, MAGEB10, MAGI2, MALRD1, MAML1, MAN2A1, MAP1S, MAP7D3, MAPKAP1, MARK2, MARS2, MAST1, MASTL, MBL2, MDN1, MECR, METTL14, MFRP, MIA, MICAL2, MID2, MINDY4, MIPOL1, MLLT10, MLXIPL, MMP16, MMP26, MMRN1, MN1, MOSPD2, MOV10L1, MPO, MRE11, MRFAP1, MRGPRE, MSC, MSH4, MSX1, MTCL3, MTHFD1L, MTM1, MTNR1B, MTOR, MUC16, MUC17, MUC3A, MUL1, MXRA5, MYBPC1, MYH8, MYO1B, MYO7B, MYRF, MYRIP, NAALAD2, NAP1L1, NAT16, NBR1, NCAM1, NCF4, NCR1, NDRG4, NDST4, NEB, NEDD1, NEO1, NETO1, NFATC2IP, NFKBIL1, NFXL1, NIPAL2, NKAIN2, NKX2-5, NLRP4, NLRX1, NMBR, NOBOX, NOP56, NOVA2, NPL, NPY, NPY2R, NR4A2, NRAS, NRIP2, NRXN1, NT5E, NTF4, NTM, NTN3, NUDT2, NUDT3, NXPH2, NYAP2, NYX, OASL, ODAM, OLIG1, OPA1, OPHN1, OR10G8, OR13C5, OR14A2, OR1Q1, OR2D2, OR2F1, OR2F2, OR4A15, OR4C6, OR52A5, OR5AR1, OR5F1, OR5I1, OR6C4, OR7G3, OR8J3, OSER1, OTOGL, OVCH2, OXGR1, PA2G4, PAK5, PANX3, PAPOLG, PAPPA, PAPPA2, PASD1, PAX2, PC, PCDH12, PCDH15, PCDHA1, PCDHA12, PCDHA5, PCDHA7, PCDHA9, PCDHB2, PCDHGA1, PCDHGA11, PCDHGA5, PCDHGA6, PCDHGA8, PCGF1, PCMTD1, PCNT, PDE4A, PDE6H, PDF, PDGFRL, PDHA2, PEG3, PEPD, PEX1, PEX13, PGD, PHF21B, PIAS4, PIEZO1, PIEZO2, PIK3CG, PKDCC, PKHD1L1, PKN1, PKNOX2, PLA2G4F, PLA2R1, PLCG2, PLCZ1, PLD1, PLEKHA6, PLEKHA8, PLEKHG4, PLEKHH2, PLS1, PLXNA2, PLXNB2, PLXNB3, PNMA2, PODN, POM121L12, POU2F1, POU4F2, PPCS, PPP1R12B, PPP1R3A, PPP2R2A, PPP4R4, PPP6R1, PRAM1, PRDM14, PRG4, PRICKLE1, PRIM1, PRMT9, PRODH, PROSER1, PRPF40B, PRR12, PRR35, PRRC2B, PRRX1, PRSS56, PSG7, PSMD1, PSMD12, PTGER3, PTH1R, PTK6, PTPN14, PTPRF, PTPRS, PXDN, PZP, RAB33A, RAB3D, RAD51D, RALA, RAMP1, RAP2C, RAPGEF3, RARA, RASGRP2, RB1CC1, RBFOX3, RBL1, RBM34, RBM6, RCL1, RCVRN, REN, RENBP, RFX1, RHOXF1, RIC3, RIMBP2, RIMS1, RIMS2, RIPOR3, RNF213, RNF220, RNF222, RP1, RP1L1, RPGR, RPGRIP1L, RPS6KL1, RPTN, RSPH1, RTL1, RYR1, RYR3, SACK1H, SACM1L, SACS, SAP25, SAR1B, SCAF8, SCAP, SCGB3A1, SCN2A, SDK1, SELE, SEMA3E, SEMA3F, SENP5, SENP7, SEPTIN1, SERINC5, SGCE, SGCZ, SH2D3C, SH2D5, SHANK1, SHISA2, SIAH3, SIPA1, SIPA1L1, SLC12A5, SLC18B1, SLC1A5, SLC22A10, SLC22A2, SLC22A23, SLC22A8, SLC2A13, SLC35E1, SLC36A2, SLC39A7, SLC45A4, SLC4A1, SLC4A11, SLC51A, SLC5A8, SLC68A1, SLC6A1, SLC6A15, SLC7A2, SLC7A3, SLC9A1, SLCO1B1, SLF1, SLU7, SMAD2, SMAD3, SMC2, SMG5, SMG8, SMOC2, SNAP91, SNPH, SNRNP70, SNTG2, SNX13, SORL1, SOX11, SPAG16, SPATA31F1, SPATA31H1, SPEG, SPIRE2, SPN, SPOCD1, SPPL2B, SPTA1, SREBF1, SRRM4, SSUH2, ST3GAL1, STAB2, STAC, STON2, STRN3, STXBP5L, SURF6, SV2B, SYDE2, SYNE1, SYT14, SYT16, TAAR5, TAF1L, TAGAP, TANC2, TAS2R8, TAT, TBC1D32, TBCK, TBL2, TBX10, TCERG1L, TCF7L2, TCP11L1, TDRD15, TDRD5, TENM3, TENT5B, TEX11, TFCP2, TFIP11, TG, THADA, THAP10, THRSP, TIA1, TIAL1, TIAM2, TIGD7, TLCD3B, TLL1, TLL2, TMC1, TMEFF2, TMEM132A, TMEM132B, TMEM132C, TMEM132D, TMEM18, TMEM198, TMEM232, TMEM61, TMEM82, TMPPE, TMTC1, TMTC2, TNFRSF8, TNFSF11, TNKS2, TNN, TNP1, TNRC18, TNRC6C, TOR3A, TP53, TPT1, TRAIP, TRAK1, TRANK1, TRDN, TRIM56, TRIM58, TRIM60, TRIM8, TRIOBP, TRIP11, TRMT1L, TRO, TSKU, TSPEAR, TTC28, TTF1, TTLL7, TTN, TXLNB, TXNDC9, TYRO3, UBA3, UBE3A, UBR3, UBTF, UBXN10, UCP3, UGGT1, UHRF2, UNC13A, UNC79, URB2, USB1, USH1G, USH2A, USO1, UTY, VIL1, VNN1, VPS11, VPS13B, VPS16, VPS26B, VRTN, VWF, WAS, WDFY4, WDR6, WDR76, WDR81, WNK2, WNT3, WNT5A, XRN1, ZBTB8A, ZC4H2, ZDBF2, ZEB2, ZFHX4, ZFP69B, ZMYM5, ZMYND8, ZNF14, ZNF185, ZNF202, ZNF223, ZNF230, ZNF236, ZNF260, ZNF274, ZNF287, ZNF385C, ZNF385D, ZNF398, ZNF418, ZNF461, ZNF479, ZNF521, ZNF536, ZNF558, ZNF568, ZNF570, ZNF581, ZNF644, ZNF667, ZNF746, ZNF768, ZNF791, ZNF804B, ZNF827, ZNF844, ZNF853, ZNFX1, ZNRF3, ZSCAN2, ZSCAN32, ZSWIM2, ZSWIM4, ZSWIM8
